Source: Rummagene, which extracts columns of genes from supplementary tables. Genes are given as human symbols even where the study used another organism, and not in the table's order.

Genes (105): ACACA, ACTR2, ACTR3, ADCY2, AKT1, AKT1S1, AP2M1, ARF1, ARHGDIA, ARPC3, ATF1, CAB39, CAB39L, CALR, CAMK4, CDK1, CDK2, CDK4, CDKN1A, CDKN1B, CFL1, CLTC, CSNK2B, CXCR4, DAPP1, DDIT3, DUSP3, E2F1, ECSIT, EGFR, EIF4E, FASLG, FGF17, FGF22, FGF6, GNA14, GNGT1, GRB2, GRK2, GSK3B, HRAS, HSP90B1, IL2RG, IL4, IRAK4, ITPR2, LCK, MAP2K3, MAP2K6, MAP3K7, MAPK1, MAPK10, MAPK8, MAPK9, MAPKAP1, MKNK1, MKNK2, MYD88, NCK1, NFKBIB, NGF, NOD1, PAK4, PDK1, PFN1, PIK3R3, PIKFYVE, PIN1, PITX2, PLA2G12A, PLCB1, PLCG1, PPP1CA, PPP2R1B, PRKAA2, PRKAG1, PRKAR2A, PRKCB, PTEN, PTPN11, RAC1, RAF1, RALB, RIPK1, RIT1, RPS6KA1, RPS6KA3, RPTOR, SFN, SLA, SLC2A1, SMAD2, SQSTM1, STAT2, TBK1, THEM4, TIAM1, TNFRSF1A, TRAF2, TRIB3, TSC2, UBE2D3, UBE2N, VAV3, YWHAB
Column: 12943_2022_1617_MOESM4_ESM.xls-Supplementary_Table_2-HALLMARK_PI3K_AKT_MTOR_SIGNALING
Caption: PIK3CA-wild-type brain metastases; the latter sample was obtained from a 53-year-old woman diagnosed in **2**  Additional file 4: Supplementary Table 2. List of the genes (n = 105) representative of the PI3K pathway (MSigDB) considered in this study

Paper: PMC9306102
